Paper: PMC4574128
Source: Rummagene, which extracts columns of genes from supplementary tables. Genes are given as human symbols even where the study used another organism, and not in the table's order.

Column: 12014_2015_9096_MOESM6_ESM.docx-0-Gene_ID
Genes (14): GDF15 AZGP1 CTSD PARK7 HSPB1 HSPA1A LGALS3BP ACP3 MIF PRDX1 HSPA2 CALM1 ANXA2 KLK3
